Paper: PMC12580880 (part 19 of 20)
Source: Rummagene, which extracts columns of genes from supplementary tables. Genes are given as human symbols even where the study used another organism, and not in the table's order.

Column: CAS-116-3066-s009.xlsx-T_UTDA_genes-SKCM
Genes (163): ANLN AOAH APOBEC3B ARHGAP11A ASF1B ASPM AURKA AURKB BIN2 BIRC5 BLM BRCA2 BRIP1 BUB1 BUB1B CCNA2 CCNB1 CCNB2 CD244 CD48 CDC20 CDC25A CDC25C CDC45 CDC6 CDCA2 CDCA5 CDCA8 CDK1 CDKN3 CDT1 CENPA CENPE CENPF CENPI CENPK CENPL CENPM CENPW CEP55 CHEK1 CIP2A CKAP2L CKS2 CLSPN DEPDC1 DEPDC1B DHFR DIAPH3 DLGAP5 DOCK10 DTL E2F1 E2F7 EME1 ERCC6L ESCO2 EXO1 FAM111B FANCI FEN1 FOXM1 GAS2 GINS1 GINS2 GINS4 GTSE1 HASPIN HJURP HMMR IL32 INCENP IQGAP3 KCNA3 KCNE3 KIF11 KIF14 KIF15 KIF18A KIF18B KIF20A KIF23 KIF2C KIF4A KIFC1 KNL1 LHFPL2 MAD2L1 MCM10 MCM2 MCM5 MCM6 MELK MKI67 MMP1 MND1 MYBL2 NCAPG NCAPG2 NCAPH NCR3 NDC80 NEIL3 NEK2 NKG7 NUF2 NUSAP1 OIP5 ORC1 ORC6 PBK PCLAF PCNA PHLDA2 PIMREG PKMYT1 PLK1 POC1A PRR11 PSRC1 PTTG1 RAB33A RAC2 RAD51 RAD51AP1 RAD54L RDM1 RECQL4 RFC3 RHOH RRM2 SGO1 SGO2 SHCBP1 SKA1 SKA3 SLC20A1 SPAG5 SPC24 SPC25 STMN1 TACC3 TEDC2 THEM4 TICRR TK1 TMEM156 TOP2A TPX2 TRIP13 TROAP TTK TYMS UBE2C UBE2S UBE2T UHRF1 WDHD1 XRCC2 ZNF367 ZNF695 ZWILCH ZWINT

Column: CAS-116-3066-s009.xlsx-T_UTDA_genes-LIHC
Genes (162): ANLN APOBEC3B ARHGAP11A ARHGAP11B ASF1B ASPM ATAD2 AURKA AURKB BIRC5 BLM BRIP1 BUB1 BUB1B CCNA2 CCNB1 CCNB2 CCNE1 CCNE2 CCNF CDC20 CDC25A CDC25C CDC45 CDC6 CDCA2 CDCA3 CDCA5 CDCA8 CDK1 CDKN3 CDT1 CENPA CENPE CENPF CENPH CENPI CENPK CENPL CENPM CENPU CENPW CEP55 CHAF1A CIP2A CKAP2L CLSPN DEPDC1 DEPDC1B DIAPH3 DLGAP5 DTL E2F1 E2F2 E2F7 E2F8 EME1 ERCC6L ESCO2 EXO1 EZH2 FAM111B FANCD2 FANCI FEN1 FOXM1 GINS1 GINS2 GINS4 GTSE1 H3C8 HASPIN HELLS HJURP HMMR HROB IQGAP3 KIF11 KIF14 KIF15 KIF18A KIF18B KIF20A KIF2C KIF4A KIFC1 KREMEN2 MAD2L1 MCM10 MCM2 MCM4 MCM5 MCM6 MELK MKI67 MND1 MTFR2 MYBL2 NCAPG NCAPH NDC80 NEIL3 NEK2 NUF2 NUSAP1 OIP5 ORC1 ORC6 PAQR4 PARPBP PBK PCLAF PIMREG PKMYT1 PLK1 PLK4 POLE2 POLQ PRC1 PRR11 PTTG1 RACGAP1 RAD51 RAD51AP1 RAD54L RDM1 RECQL4 RMI2 RRM2 RUMY1 RUMY2 RUMY4 SAPCD2 SGO1 SGO2 SKA1 SKA3 SPC24 SPC25 STIL STMN1 TACC3 TEDC2 TICRR TIGD3 TK1 TOP2A TPX2 TRIP13 TROAP TTK TYMS UBE2C UBE2S UBE2T UHRF1 WDHD1 WDR62 WDR76 XRCC2 ZNF695 ZWINT

Column: CAS-116-3066-s009.xlsx-T_UTDA_genes-PAAD
Genes (163): ANLN AOAH ASF1B ASPM AURKA AURKB BIRC3 BIRC5 BLM BRIP1 BUB1 BUB1B CCNA2 CCNB1 CCNB2 CCNE1 CD244 CD48 CDC20 CDC25C CDC45 CDCA2 CDCA5 CDCA8 CDK1 CDKN3 CDT1 CENPA CENPE CENPF CENPH CENPI CENPK CENPM CENPU CENPW CEP55 CIP2A CKAP2 CKAP2L CKS2 CLSPN CSF2RB CTSG DEPDC1 DEPDC1B DHFR DIAPH3 DLGAP5 DOCK10 DTL E2F1 E2F2 E2F7 E2F8 ERCC6L ESCO2 ESPL1 EXO1 FAM111B FOXM1 GINS1 GINS2 GINS4 GTSE1 H3C8 HASPIN HJURP HMMR HROB IL1RN IQGAP3 KIF11 KIF14 KIF15 KIF18A KIF18B KIF20A KIF20B KIF23 KIF2C KIF4A KIFC1 KNL1 KREMEN2 MAD2L1 MCM10 MCM2 MCM6 MELK MKI67 MMP1 MND1 MTFR2 NCAPG NCAPH NCR3 NDC80 NEIL3 NEK2 NKG7 NUF2 NUSAP1 OIP5 ORC1 ORC6 PARPBP PBK PCLAF PHLDA2 PIMREG PKMYT1 PLK1 PLK4 POC1A POLQ PRC1 PRR11 PTTG1 RAB33A RAC2 RACGAP1 RAD51 RAD51AP1 RAD54L RDM1 RHOH RMI2 RRM2 RUMY1 RUMY2 RUMY4 SAPCD2 SGO1 SGO2 SHCBP1 SKA1 SKA3 SLC2A1 SPAG5 SPC24 SPC25 STIL STMN1 TACC3 TEDC2 TICRR TK1 TMEM156 TOP2A TPX2 TRIP13 TROAP TTK UBE2C UBE2S UBE2T UHRF1 WDHD1 WDR62 XRCC2 ZNF695 ZWINT

Column: CAS-116-3066-s009.xlsx-T_UTDA_genes-ACC
Genes (157): ANLN APOBEC3B ARHGAP11A ASF1B ASPM AURKA AURKB BIRC5 BLM BRCA2 BRIP1 BUB1 BUB1B CCDC150 CCNA2 CCNB1 CCNB2 CCNE1 CCNF CDC20 CDC25A CDC25C CDC45 CDC6 CDCA2 CDCA3 CDCA4 CDCA5 CDCA8 CDK1 CDKN3 CDT1 CENPA CENPE CENPF CENPH CENPI CENPK CENPM CENPU CENPW CEP55 CHEK1 CKAP2L CKS2 DEPDC1 DEPDC1B DHFR DIAPH3 DLGAP5 DTL E2F1 E2F2 E2F7 E2F8 ERCC6L ESCO2 ESPL1 EXO1 FAM111B FANCA FOXM1 GINS1 GINS2 GINS4 GTSE1 H3C8 HASPIN HELLS HJURP HMMR HROB IL32 IQGAP3 KCNE3 KIF11 KIF14 KIF15 KIF18A KIF18B KIF20A KIF20B KIF2C KIF4A KIFC1 KNL1 KREMEN2 MAD2L1 MCM10 MCM2 MELK MKI67 MND1 MTFR2 MYBL2 NCAPG NCAPH NCR3 NDC80 NEIL3 NEK2 NKG7 NUF2 ORC6 PAQR4 PARPBP PBK PCLAF PIMREG PKMYT1 PLK1 PLK4 POLQ PRC1 PRR11 PTTG1 RAC2 RACGAP1 RAD51 RAD51AP1 RAD54L RDM1 RECQL4 RMI2 RRM2 RUMY2 RUMY4 SAPCD2 SGO1 SHCBP1 SKA1 SKA3 SLC2A1 SPAG5 SPC24 SPC25 STIL STMN1 SUV39H1 TACC3 TEDC2 TK1 TOP2A TPX2 TRIP13 TROAP TTK TYMS UBE2C UBE2S UBE2T UHRF1 WDR62 XRCC2 ZNF367 ZNF695 ZWINT

Column: CAS-116-3066-s009.xlsx-T_UTDA_genes-LGG
Genes (128): AOAH APOBEC3B ARHGAP11A ASF1B ASPM AURKA AURKB BIN2 BIRC5 BLM BRCA2 BRIP1 BUB1 BUB1B CCDC15 CCNB2 CCNE2 CD48 CDC20 CDC25A CDC25C CDC45 CDCA2 CDCA8 CDK1 CENPA CENPE CENPF CENPH CENPI CENPK CENPM CENPU CEP55 CHEK1 CKAP2L CKS2 DEPDC1 DEPDC1B DLGAP5 DTL E2F2 E2F7 E2F8 EME1 ERCC6L ESCO2 ESPL1 EXO1 EZH2 FAM111B FANCD2 FANCI FOXM1 GINS1 GINS2 GINS4 GTSE1 H3C8 HASPIN HJURP HMMR HROB IQGAP3 KIF11 KIF14 KIF15 KIF18A KIF18B KIF20A KIF23 KIF2C KIF4A KIFC1 KNL1 LHFPL2 MCM10 MCM2 MCM5 MELK MKI67 MMP1 MND1 MTFR2 MYBL2 NCAPG NCAPG2 NCAPH NDC80 NEIL3 NUF2 NUSAP1 OIP5 ORC1 PBK PCLAF PCNA PIMREG PKMYT1 POLE2 PRR11 RAD51 RAD51AP1 RHOH RRM2 SAPCD2 SERINC5 SGO1 SKA1 SKA3 SPC24 SPC25 TACC3 TICRR TK1 TMEM156 TOP2A TPX2 TROAP TTK TYMS UBE2C UHRF1 WDR76 XRCC2 ZNF367 ZNF724 ZWINT

Column: CAS-116-3066-s009.xlsx-T_UTDA_genes-ESCA
Genes (106): ANLN APOBEC3B ARHGAP11A ASPM ATAD2 ATAD5 AURKA BIRC3 BLM BRCA2 BRIP1 BUB1 BUB1B CCNB2 CCNE1 CDC25C CDC6 CDCA2 CDK1 CDKN3 CENPA CENPE CENPF CENPI CENPL CEP55 CIP2A CKAP2 CKAP2L CLSPN DEPDC1 DEPDC1B DLGAP5 DTL E2F7 ERCC6L ESCO2 EXO1 FOXM1 GINS4 H3C8 HASPIN HELLS HMMR IL32 IQGAP3 KCNE3 KIF11 KIF14 KIF18A KIF18B KIF20A KIF20B KIF23 KIF2C KIF4A KNL1 KREMEN2 LHFPL2 MAD2L1 MCM10 MCM2 MKI67 MMP1 MTFR2 MYBL2 NCAPH NDC80 NEK2 NKG7 NUF2 PCLAF PIMREG PKMYT1 PLK1 PRR11 RAC2 RAD51AP1 RDM1 RFC3 RRM2 RUMY1 RUMY2 RUMY4 SAPCD2 SGO1 SGO2 SKA3 SMC2 SPAG5 STIL TBC1D30 TK1 TOP2A TPX2 TRIP13 TTK UBE2C UBE2T UHRF1 WDHD1 WDR62 XRCC2 ZNF367 ZNF695 ZNF724

Column: CAS-116-3066-s009.xlsx-T_UTDA_genes-KIRC
Genes (99): ANLN AOAH ARRDC5 ASF1B ASPM AURKB BIN2 BIRC3 BIRC5 BRCA2 BRIP1 BUB1 CCNB2 CD244 CD48 CDC25C CDC45 CDC6 CDCA2 CDKN3 CDT1 CENPA CENPE CENPF CENPI CENPK CENPM CENPU CEP55 CKAP2L CLSPN DEPDC1 DLGAP5 DTL E2F1 E2F2 E2F7 E2F8 EME1 ESCO2 EXO1 FAM111B FOXM1 GINS2 GTSE1 H3C8 HJURP IL32 IQGAP3 KCNE3 KIF14 KIF18A KIF18B KIF20A KIF4A KIFC1 KREMEN2 LHFPL2 MCM10 MELK MKI67 MYBL2 NCAPG NCAPH NCR3 NDC80 NEIL3 NEK2 NKG7 NUF2 NUSAP1 OIP5 PBK PCLAF PIMREG PKMYT1 POLQ PRR11 PTTG1 RAB33A RAC2 RDM1 RHOH RRM2 RUMY4 SKA1 SKA3 SLC2A1 SPC24 SPC25 TOP2A TPX2 TRIP13 TROAP TTK TYMS UBE2C UHRF1 XRCC2

Column: CAS-116-3066-s009.xlsx-T_UTDA_genes-TGCT
Genes (85): ACER2 ANLN AOAH APOBEC3B ARHGAP11A ASPM AURKB BLM CCNA2 CCNB1 CCNF CD48 CDC6 CDCA4 CDT1 CENPA CENPF CENPI CHEK1 CHEK2 CSF2RB DHRS13 DLGAP5 DOCK10 ERCC6L EXO1 FAM111B FKBP1A FOXM1 GINS4 H3C8 HELLS HJURP IL32 KCNA3 KCNE3 KIF14 KIF18B KIF20A KIF4A MAP2K3 MCM10 MCM2 MCM4 MCM5 MCM6 MCM7 MKI67 MMP1 MYBL2 NCR3 NEIL3 NKG7 NUSAP1 ORC1 PAQR4 PARPBP PCNA PHLDA2 PIMREG POLE2 PRR11 RAC2 RAD51AP1 RASSF5 RHOH RRM2 SAPCD2 SKA3 SLC16A13 SLC2A1 SPC24 SPC25 TICRR TK1 TMEM156 TPM3 UBE2C UBE2T UHRF1 WDHD1 XRCC2 ZDHHC9 ZNF695 ZNF724

Column: CAS-116-3066-s009.xlsx-T_UTDA_genes-KIRP
Genes (70): ANLN ASF1B ASPM AURKB BIRC5 BRIP1 BUB1 CDC25C CDC45 CDC6 CDCA2 CDT1 CENPA CENPF CENPU CEP55 CKAP2L DEPDC1 DLGAP5 DTL E2F1 E2F2 E2F7 E2F8 EME1 ESCO2 EXO1 FAM111B FANCA GINS2 H3C8 HJURP IL32 IQGAP3 KIF14 KIF18B KIF20A KIF4A KIFC1 LHFPL2 MCM10 MELK MKI67 MYBL2 NCAPG NCAPH NEIL3 NEK2 NUF2 OIP5 PAQR4 PBK PCLAF PIMREG PKMYT1 PRR11 PTTG1 RDM1 RRM2 SKA1 SKA3 SPC24 TEDC2 TOP2A TPX2 TRIP13 TTK TYMS UBE2C UHRF1

Column: CAS-116-3066-s009.xlsx-T_UTDA_genes-PRAD
Genes (49): ASF1B ASPM BIRC5 BUB1 BUB1B CDC20 CDC25C CDC45 CDCA5 CENPA CENPF CENPM CEP55 CKAP2L DEPDC1B DLGAP5 EXO1 FAM111B GTSE1 HJURP HMMR KIF20A KIF4A KIFC1 MELK MKI67 MYBL2 NCAPG NCAPH NEIL3 NEK2 PBK PCLAF PIMREG PKMYT1 RDM1 RRM2 SAPCD2 SGO1 SKA1 SKA3 SPC24 SPC25 TK1 TOP2A TPX2 TTK UBE2C ZNF695

Column: CAS-116-3066-s009.xlsx-T_UTDA_genes-THCA
Genes (36): ASF1B BRIP1 BUB1 BUB1B CDC45 CDT1 CENPF CENPM CENPU CKS2 DEPDC1B DLGAP5 E2F1 FAM111B GINS2 IL1RN IQGAP3 KIF20A KIF4A MCM4 MELK MMP1 MND1 PBK PCLAF PHLDA2 PIMREG PKMYT1 RDM1 RMI2 SKA3 TK1 TOP2A TYMS UHRF1 ZNF695

Column: CAS-116-3066-s009.xlsx-T_UTUA_genes-GBM
Genes (157): ADAP2 ADORA3 AIF1 ALOX5AP AOAH APOBR AQP9 BIN2 BTK C19orf38 C1QA C1QB C1QC C1orf162 C3AR1 C5AR1 CALHM6 CATSPER1 CCL4 CCR1 CD14 CD163 CD180 CD209 CD300A CD300C CD300LB CD300LF CD33 CD4 CD53 CD68 CD86 CEACAM4 CLEC12A CLEC4A CLEC4E CLEC7A CLECL1 CR1 CSF1R CTSS CXCR4 CYBB CYTH4 CYTIP DOCK2 DOK2 EBI3 F13A1 FCER1G FCGR1A FCGR2A FCGR3A FERMT3 FOLR2 FPR3 FYB1 GPR183 GPR34 GPR65 GZMB HAVCR2 HCK HCLS1 HCST HK3 HMOX1 IGSF6 IKZF1 IL10 IL10RA IL12RB1 IL21R IL2RA ITGAM ITGB2 KCNK13 LAPTM5 LILRA1 LILRA2 LILRA6 LILRB1 LILRB2 LILRB3 LILRB4 LRRC25 LST1 LY86 LYVE1 MARCO MILR1 MNDA MPEG1 MRC1 MS4A4A MS4A4E MS4A6A MSR1 MYO1F NCF2 NCF4 NFAM1 NOD2 NRROS OLR1 OSCAR P2RY13 PARVG PIK3AP1 PIK3CG PIK3R5 PLEK PRF1 PTPN22 PTPRC RAB42 RASGRP4 RGS1 RGS18 RGS19 RNASE6 SAMSN1 SASH3 SCIMP SELPLG SIGLEC1 SIGLEC11 SIGLEC14 SIGLEC7 SIGLEC9 SIRPB2 SLA SLAMF8 SLC7A7 SNX20 SPI1 STAB1 TASL TFEC THEMIS2 TIPE2 TLR6 TLR8 TMEM106A TMEM150B TMEM236 TMEM52B TNFSF8 TREM2 TREML1 TYROBP VENTX VNN2 VSIG4 WAS WDFY4

Column: CAS-116-3066-s009.xlsx-T_UTUA_genes-TGCT
Genes (142): ADAP2 AIF1 ALOX5AP AOAH APOBR AQP9 ARRB2 ASGR2 BTK C1QA C1QB C1QC C3AR1 CALHM6 CASS4 CCL4 CCR1 CD14 CD180 CD209 CD300A CD300C CD300LF CD33 CD4 CD53 CD68 CD86 CFP CLEC12A CLEC4E CLEC7A CLECL1 CORO1A CR1 CRYBB1 CSF1R CTSS CXCR4 CYBB CYTH4 CYTIP DOCK2 DOK2 EBI3 FCER1G FCER2 FCGR1A FCGR2A FCGR3A FCN1 FERMT3 FGD2 FMNL1 FOLR2 FPR3 FYB1 GPR183 GPR65 GPRIN3 GZMB HAVCR2 HCK HCLS1 HCST HMOX1 IGSF6 IKZF1 IL10RA IL12RB1 IL21R IL2RA ITGAM ITGAX ITGB2 LAPTM5 LCP2 LILRA1 LILRA6 LILRB1 LILRB2 LILRB3 LILRB4 LRRC25 LST1 LY86 MARCO MILR1 MPEG1 MS4A4A MS4A6A MSR1 MYO1F NCF2 NCF4 NFAM1 NLRP12 NRROS OSCAR P2RY13 PARVG PIK3AP1 PLCB2 PLEK PRF1 PSTPIP1 PTPN22 PTPRC RAB39A RAB42 RASGRP4 RENBP RGS18 RGS19 RNASE6 SAMSN1 SASH3 SCIMP SELPLG SIGLEC1 SIGLEC7 SIRPB1 SIRPB2 SLA SLAMF8 SNX20 SPI1 TASL TFEC TIPE2 TLR6 TLR8 TMEM150B TNFSF8 TPP1 TREM2 TREML1 TRPM2 TYROBP VENTX VNN2 WAS

Column: CAS-116-3066-s009.xlsx-T_UTUA_genes-KIRC
Genes (126): ADAP2 ADORA3 AOAH APOBR AQP9 BIN2 BTK C1QA C1QB C1QC C1orf162 C3AR1 C5orf58 CALHM6 CATSPER1 CCL4 CD14 CD163L1 CD180 CD200R1 CD300A CD300C CD300LB CD300LF CD4 CD53 CD68 CD86 CHST13 CLEC12A CLEC12B CLEC4A CLEC7A CLECL1 CORO1A CRYBB1 CSF1R CTSS CXCR4 CYBB CYTH4 DOCK2 DOK3 EBI3 FCER1G FCGR1A FCGR2A FCGR3A FERMT3 FPR3 FYB1 GPR34 GPR65 GZMB HAVCR2 HCK HCST HMOX1 IGSF6 IKZF1 IL10RA IL12RB1 IL21R IL2RA ITGAM ITGAX ITGB2 LAPTM5 LCP2 LILRA2 LILRB1 LILRB2 LILRB3 LILRB4 LRRC25 LST1 LY86 MARCO MILR1 MNDA MPEG1 MS4A4A MS4A6A MSR1 MYO1F NCF2 NFAM1 NLRC4 NOD2 OSCAR P2RY13 PARVG PIK3R5 PIK3R6 PLEK PRF1 PTPN22 PTPRC RAB42 RGS1 RGS18 RNASE6 SASH3 SCIMP SELPLG SIGLEC1 SIGLEC14 SIGLEC7 SIGLEC9 SIRPB1 SIRPB2 SLA SLAMF8 SNX20 SPI1 TASL TIPE2 TLR8 TNFSF8 TREM2 TREML1 TRPM2 TYROBP VNN2 WAS WDFY4

Column: CAS-116-3066-s009.xlsx-T_UTUA_genes-SKCM
Genes (132): ADORA3 AIF1 AOAH ARHGAP9 BIN2 C19orf38 C1QA C1QB C1QC C3AR1 CALHM6 CCL4 CCR1 CD14 CD180 CD300A CD300C CD300LB CD300LF CD4 CD53 CD68 CD86 CHST13 CLECL1 CORO1A CR1 CRYBB1 CTSS CXCR4 CYBB CYTH4 CYTIP DOCK2 DOK2 DOK3 EBI3 FCER1G FCER2 FCGR1A FCGR2A FCGR3A FCN1 FERMT3 FPR3 FYB1 GPR65 GPRIN3 GZMB HAVCR2 HCK HCST HK3 IGSF6 IKZF1 IL10 IL12RB1 IL21R IL2RA ITGAM ITGAX ITGB2 KCNAB2 KCNK13 LAPTM5 LCP2 LILRA1 LILRA2 LILRB1 LILRB2 LILRB3 LILRB4 LRRC25 LST1 LY86 MARCO MGAM MILR1 MNDA MPEG1 MS4A6A MSR1 MYO1F NFAM1 NLRC4 NRROS OLR1 P2RY13 PIK3AP1 PIK3CG PLCB2 PLEK PRF1 PTPN22 PTPRC RAB39A RAB42 RENBP RGS1 RGS18 RNASE6 SAMSN1 SASH3 SCIMP SELPLG SIGLEC11 SIGLEC14 SIGLEC7 SIGLEC9 SIRPB1 SLAMF8 SLC7A7 SNX20 SPI1 TASL TFEC THEMIS2 TIPE2 TLR6 TLR8 TMEM106A TMEM150B TMEM52B TNFSF8 TPP1 TREM2 TREML1 TRPM2 TYROBP VNN2 WAS WDFY4

Column: CAS-116-3066-s009.xlsx-T_UTUA_genes-LGG
Genes (121): ADAP2 ADORA3 AIF1 ALOX5AP AOAH APOBR BIN2 BTK C19orf38 C1QA C1QB C1QC C3AR1 CCL4 CCR1 CD14 CD163 CD180 CD300A CD300C CD300LF CD33 CD4 CD68 CD86 CLEC12A CLEC4E CLECL1 CSF1R CTSS CXCR4 CYBB CYTIP DOCK2 EBI3 FCER1G FCER2 FCGR1A FCGR2A FCGR3A FERMT3 FOLR2 FPR3 FYB1 GPR183 GPR34 GPR65 HAVCR2 HCK HCLS1 HCST HMOX1 IGSF6 IKZF1 IL10 IL10RA IL21R IL2RA ITGAM ITGB2 LAPTM5 LILRA1 LILRA2 LILRB4 LRRC25 LST1 LY86 MILR1 MNDA MPEG1 MRC1 MS4A4A MS4A4E MS4A6A MSR1 MYO1F NCF2 NCF4 NFAM1 NRROS OLR1 P2RY13 PARVG PIK3AP1 PIK3CG PIK3R5 PLEK PSTPIP1 PTPRC RAB42 RASGRP4 RGS1 RGS18 RNASE6 SAMSN1 SASH3 SCIMP SELPLG SIGLEC1 SIGLEC11 SIGLEC14 SIGLEC7 SIGLEC9 SIRPB2 SLA SLC7A7 SNX20 SPI1 TASL TFEC TIPE2 TLR6 TLR8 TMEM106A TMEM150B TNFSF8 TREM2 TYROBP VSIG4 WAS WDFY4

Column: CAS-116-3066-s009.xlsx-T_UTUA_genes-PAAD
Genes (124): ADORA3 AIF1 ALOX5AP AOAH APOBR AQP9 BTK C1QA C1QB C1QC C3AR1 CALHM6 CATSPER1 CCL24 CCL4 CCR1 CD14 CD163L1 CD180 CD200R1 CD209 CD300A CD300C CD300LB CD300LF CD4 CD53 CD68 CD86 CHST13 CLECL1 CORO1A CR1 CRYBB1 CSF1R CTSS CXCR4 CYBB CYTIP DOCK2 DOK2 F13A1 FCER1G FCER2 FCGR1A FCGR2A FCGR3A FCGR3B FCN1 FERMT3 FOLR2 FPR3 FYB1 GPR183 GPR65 GZMB HAVCR2 HCK HCST HMOX1 HSPA6 IGSF6 IKZF1 IL12RB1 IL21R IL2RA ITGAM ITGB2 KCNK13 LAPTM5 LCP2 LILRB4 LST1 LY86 MARCO MGAM MILR1 MNDA MPEG1 MRC1 MS4A4A MS4A6A MSR1 NCF2 NFAM1 NLRP3 NOD2 OLR1 OSCAR P2RY13 PIK3CG PLEK PRF1 PTPRC RAB42 RENBP RGS1 RGS18 RNASE6 SAMSN1 SASH3 SCIMP SELPLG SIGLEC14 SIGLEC7 SIRPB1 SLA SLAMF8 SLC7A7 SNX20 SPI1 TASL THEMIS2 TIPE2 TLR6 TLR8 TMEM150B TMEM52B TNFSF8 TREM2 TYROBP VNN2 WAS WDFY4

Column: CAS-116-3066-s009.xlsx-T_UTUA_genes-OV
Genes (115): ADAP2 ADORA3 AIF1 ALOX5AP AOAH APOBR AQP9 BIN2 BTK C1QA C1QB C1QC C3AR1 CALHM6 CATSPER1 CCL4 CCR1 CD14 CD180 CD200R1 CD300A CD300C CD300LB CD300LF CD4 CD53 CD68 CD86 CHST13 CLEC12A CLECL1 CORO1A CRYBB1 CSF1R CTSS CXCR4 CYBB EBI3 FCER1G FCGR1A FCGR2A FCGR3A FCN1 FERMT3 FMNL1 FPR3 FYB1 GPR34 GPR65 GZMB HAVCR2 HCK HCST IGSF6 IKZF1 IL10 IL12RB1 IL21R IL2RA ITGAX ITGB2 KCNK13 LAPTM5 LCP2 LILRA1 LILRA2 LILRB1 LILRB4 LRRC25 LST1 LY86 M1AP MNDA MPEG1 MS4A6A MSR1 NFAM1 NRROS OLR1 OSCAR P2RY13 PLEK PRF1 PTPN22 PTPRC RAB39A RAB42 RENBP RGS1 RGS18 RGS19 RNASE6 SAMSN1 SASH3 SCIMP SELPLG SIGLEC14 SIGLEC7 SIRPB1 SLC7A7 SNX20 SPI1 TASL TFEC THEMIS2 TIPE2 TLR8 TMEM150B TMEM52B TNFSF8 TREM2 TREML1 TRPM2 TYROBP WAS

Column: CAS-116-3066-s009.xlsx-T_UTUA_genes-UCS
Genes (62): ADORA3 AIF1 ASGR2 C19orf38 C1QA C1QB C1QC CALHM6 CASS4 CATSPER1 CCR1 CD14 CD163L1 CD180 CD209 CD300A CD4 CD68 CD86 CHST13 CLEC4G CRYBB1 CTSS CXCR4 EBI3 FCGR1A FCGR2A FCGR3A FOLR2 FPR3 GZMB HAVCR2 HCK HCST HMOX1 IGSF6 IL21R IL2RA ITGB2 KCNK13 LAPTM5 LILRB4 LST1 LY86 M1AP MSR1 OLR1 PIK3AP1 RAB39A RAB42 RENBP RGS19 SELPLG SIGLEC7 SNX20 SPI1 TIPE2 TMEM150B TMEM52B TREM2 TRPM2 TYROBP

Column: CAS-116-3066-s009.xlsx-T_UTUA_genes-UCEC
Genes (52): AIF1 APOBR C1QA C1QB C1QC CALHM6 CATSPER1 CCL24 CD180 CD300A CD300LF CD4 CD68 CD86 CHST13 CRYBB1 CTSS CXCR4 EBI3 FCER1G FCGR1A FCGR3A FPR3 GZMB HAVCR2 HCST IGSF6 IL10 IL12RB1 IL21R IL2RA ITGB2 KCNK13 LAPTM5 LILRB4 LST1 M1AP NFAM1 OLR1 PARVG PIK3AP1 PRF1 RAB42 RENBP SNX20 SPI1 THEMIS2 TIPE2 TMEM52B TREM2 TRPM2 TYROBP

Column: CAS-116-3066-s009.xlsx-T_UTUA_genes-KIRP
Genes (49): ADORA3 APOBR AQP9 C1QA C1QB C1QC C3AR1 CATSPER1 CD300A CD300C CD300LB CD300LF CD68 CD86 CHST13 CRYBB1 CTSS EBI3 FCER1G FCGR1A FCGR3A FPR3 IGSF6 ITGAX ITGB2 LAPTM5 LILRA2 LILRB4 LST1 LY86 MARCO MILR1 MSR1 NCF2 NFAM1 OSCAR P2RY13 PIK3AP1 PIK3R6 RAB42 SIGLEC7 SIGLEC9 SIRPB1 SPI1 TIPE2 TREM2 TREML1 TRPM2 TYROBP

Column: CAS-116-3066-s009.xlsx-Mac_UTDA_genes-GBM
Genes (25): ANXA2 APOBEC3F ARPC1B BIN2 BTK CARD16 CASP1 CD99 CLIC6 CYBA EVI2B KCNK13 LHFPL2 NECAP2 PARVG PIK3CG PLAUR RAC2 RCN1 S100A16 SPOCD1 TMSB4X TNFSF8 WAS WDFY4

Column: CAS-116-3066-s009.xlsx-Mac_UTDA_genes-PAAD
Genes (23): ANXA2 ARPC1B BTK CARD16 CYBA DOCK10 EVI2B HDAC9 KCNK13 MYO1E PHLDA2 PIK3CG PLAUR RAC2 RCN1 S100A16 SH3KBP1 SPOCD1 TMSB4X TNFSF8 TTYH3 WAS WDFY4

Column: CAS-116-3066-s009.xlsx-Mac_UTDA_genes-SKCM
Genes (19): APOBEC3F ARPC1B BIN2 CARD16 CYBA DOCK10 EVI2B KCNK13 LHFPL2 PHLDA2 PIK3CG PLAUR RAC2 SPOCD1 THEM4 TNFSF8 TTYH3 WAS WDFY4

Column: CAS-116-3066-s009.xlsx-Mac_UTDA_genes-TGCT
Genes (20): ANXA2 ARPC1B BTK CARD16 CASP1 CLIC6 CYBA DOCK10 EVI2B FAM110A PARVG PHLDA2 PLAUR RAC2 SH3KBP1 TMC6 TMSB4X TNFSF8 TTYH3 WAS

Column: CAS-116-3066-s009.xlsx-Mac_UTDA_genes-OV
Genes (19): ANXA2 ARPC1B BIN2 BTK CYBA CYRIB EVI2B FAM110A HDAC9 KCNK13 PHLDA2 PLAUR RAC2 S100A16 SH3KBP1 TMC6 TNFSF8 TTYH3 WAS

Column: CAS-116-3066-s009.xlsx-Mac_UTDA_genes-LGG
Genes (16): ANXA2 ARPC1B BIN2 BTK CARD16 CASP1 CD99 CYBA EVI2B LHFPL2 PARVG PIK3CG SPOCD1 TNFSF8 WAS WDFY4

Column: CAS-116-3066-s009.xlsx-Mac_UTDA_genes-KIRC
Genes (11): BIN2 BTK CARD16 EVI2B LHFPL2 PARVG RAC2 TNFSF8 TTYH3 WAS WDFY4

Column: CAS-116-3066-s009.xlsx-Mast_UTDA_genes-UCS
Genes (216): ANLN APOBEC3B ARHGAP11A ARHGAP11B ASF1B ASPM ATAD2 AURKA AURKB BATF BIRC5 BLM BRCA2 BRIP1 BUB1 BUB1B C4orf46 C5orf34 CAPG CCDC150 CCDC34 CCNA2 CCNB1 CCNB2 CCNE1 CCNE2 CCNF CDC20 CDC25A CDC25C CDC45 CDC6 CDCA2 CDCA3 CDCA4 CDCA5 CDCA7 CDCA8 CDK1 CDKN3 CDT1 CENPA CENPE CENPF CENPH CENPI CENPK CENPL CENPM CENPO CENPU CENPW CEP55 CHAF1A CHEK1 CHEK2 CIP2A CKAP2 CKAP2L CKS2 CLSPN DDIAS DEPDC1 DEPDC1B DIAPH3 DLGAP5 DTL E2F1 E2F2 E2F7 E2F8 ECT2 EME1 ERCC6L ESCO2 ESPL1 EXO1 EZH2 FAM111B FANCA FANCB FANCD2 FANCI FEN1 FOXM1 GINS1 GINS2 GINS4 GMNN GPR19 GTSE1 H2AX H3C8 HASPIN HJURP HMMR HROB INCENP IQGAP3 KIF11 KIF14 KIF15 KIF18A KIF18B KIF20A KIF20B KIF23 KIF24 KIF2C KIF4A KIFC1 KNL1 KNSTRN KREMEN2 LMNB1 MAD2L1 MCM10 MCM2 MCM3 MCM4 MCM5 MCM6 MELK MESP2 MIS18A MKI67 MND1 MTFR2 MYBL2 NCAPG NCAPG2 NCAPH NDC80 NEIL3 NEK2 NUF2 NUSAP1 OIP5 ORC1 ORC6 PAQR4 PARPBP PBK PCLAF PCNA PIF1 PIMREG PKMYT1 PLK1 PLK4 POC1A POLE2 POLQ PRC1 PRR11 PSRC1 PTPN7 PTTG1 RACGAP1 RAD51 RAD51AP1 RAD54L RDM1 RECQL4 RFC3 RHNO1 RHOH RIBC2 RMI2 RRM2 RUMY1 RUMY2 RUMY3 RUMY4 SAPCD2 SGO1 SGO2 SHCBP1 SKA1 SKA3 SMC1B SMC2 SMC4 SPAG5 SPC24 SPC25 SPDL1 STIL STMN1 SUV39H1 TACC3 TEDC2 TFDP1 TICRR TK1 TLCD3B TOP2A TP73 TPX2 TRAIP TRIP13 TROAP TTK TYMS UBE2C UBE2T UHRF1 VRK1 WDHD1 WDR62 XRCC2 ZNF367 ZNF695 ZNF724 ZWILCH ZWINT

Column: CAS-116-3066-s009.xlsx-Mast_UTDA_genes-LUSC
Genes (215): ANLN APOBEC3B ARHGAP11A ARHGAP11B ASF1B ASPM ATAD2 ATAD5 AURKA AURKB BIRC5 BLM BRCA2 BRIP1 BUB1 BUB1B C5orf34 CCDC150 CCDC34 CCNA2 CCNB1 CCNB2 CCNE1 CCNE2 CCNF CDC20 CDC25A CDC25C CDC45 CDC6 CDCA2 CDCA3 CDCA4 CDCA5 CDCA7 CDCA8 CDK1 CDKN3 CDT1 CENPA CENPE CENPF CENPH CENPI CENPK CENPL CENPM CENPU CENPW CEP55 CHAF1A CHAF1B CHEK1 CHEK2 CIP2A CKAP2 CKAP2L CKS2 CLSPN DDIAS DEPDC1 DEPDC1B DIAPH3 DLGAP5 DTL E2F1 E2F2 E2F7 E2F8 ECT2 EME1 ERCC6L ESCO2 ESPL1 EXO1 EZH2 FAM111B FANCA FANCB FANCD2 FANCI FEN1 FOXM1 GINS1 GINS2 GINS4 GMNN GPR19 GTSE1 H2AX H3C8 HELLS HJURP HMMR HROB INCENP IQGAP3 ITGB4 KIF11 KIF14 KIF15 KIF18A KIF18B KIF20A KIF20B KIF23 KIF24 KIF2C KIF4A KIFC1 KNL1 KNSTRN KREMEN2 LMNB1 MAD2L1 MCM10 MCM2 MCM3 MCM4 MCM5 MCM6 MCM7 MELK MESP2 MIS18A MKI67 MND1 MTFR2 MYBL2 NCAPG NCAPG2 NCAPH NDC80 NEIL3 NEK2 NUF2 NUSAP1 OIP5 ORC1 ORC6 PAQR4 PARPBP PBK PCLAF PCNA PIF1 PIMREG PKMYT1 PLK1 PLK4 POC1A POLE2 POLQ PRC1 PRR11 PTTG1 RACGAP1 RAD51 RAD51AP1 RAD54L RDM1 RECQL4 RFC3 RFC4 RFWD3 RHNO1 RMI2 RRM1 RRM2 RUMY1 RUMY2 RUMY3 RUMY4 SAPCD2 SGO1 SGO2 SHCBP1 SKA1 SKA3 SMC1B SMC2 SMC4 SPAG5 SPC24 SPC25 STIL STMN1 SUV39H1 TACC3 TCF19 TEDC2 TFDP1 TICRR TK1 TOP2A TP73 TPX2 TRAIP TRIP13 TROAP TTK TYMS UBE2C UBE2T UHRF1 VRK1 WDHD1 WDR62 WDR76 XRCC2 ZNF367 ZNF695 ZNF724 ZWILCH ZWINT

Column: CAS-116-3066-s009.xlsx-Mast_UTDA_genes-DLBC
Genes (216): ANLN ARHGAP11A ASF1B ASPM ATAD2 ATAD5 AURKA AURKB BATF BIRC5 BLM BRCA2 BRIP1 BUB1 BUB1B C4orf46 C5orf34 CCDC150 CCDC18 CCDC34 CCNA2 CCNB1 CCNB2 CCNE1 CCNE2 CCNF CDC20 CDC25A CDC25C CDC45 CDC6 CDCA2 CDCA3 CDCA4 CDCA5 CDCA7 CDCA8 CDK1 CDKN3 CDT1 CENPA CENPE CENPF CENPH CENPI CENPK CENPL CENPM CENPO CENPU CENPW CEP55 CHAF1A CHAF1B CHEK1 CHEK2 CIP2A CKAP2 CKAP2L CKS2 CLSPN DEPDC1 DEPDC1B DIAPH3 DLGAP5 DNAJC9 DTL E2F1 E2F7 E2F8 ECT2 EME1 ERCC6L ESCO2 ESPL1 EXO1 EZH2 FAM111B FANCA FANCB FANCI FEN1 FOXM1 GINS1 GINS2 GINS4 GMNN GTSE1 H2AX H3C8 HASPIN HELLS HJURP HMMR INCENP KIF11 KIF14 KIF15 KIF18A KIF18B KIF20A KIF20B KIF23 KIF24 KIF2C KIF4A KIFC1 KNL1 KNTC1 KREMEN2 MAD2L1 MCM10 MCM2 MCM3 MCM4 MCM5 MCM6 MCM7 MELK MESP2 MIS18A MKI67 MND1 MTFR2 MYBL2 NCAPD3 NCAPG NCAPG2 NCAPH NDC80 NEIL3 NEK2 NUF2 NUSAP1 OIP5 ORC1 ORC6 PARPBP PASK PBK PCLAF PCNA PIF1 PKMYT1 PLK1 PLK4 POC1A POLA2 POLD1 POLE2 POLQ PRC1 PRR11 PSMC3IP PTTG1 RACGAP1 RAD51 RAD51AP1 RAD54L RDM1 RECQL4 RFC3 RFC4 RHNO1 RHOH RIBC2 RMI2 RNASEH2B RRM1 RRM2 RUMY1 RUMY2 RUMY3 RUMY4 SAPCD2 SGO1 SGO2 SHCBP1 SKA1 SKA3 SMC1B SMC2 SMC4 SPAG5 SPC24 SPC25 SPDL1 STIL STMN1 SUV39H1 TCF19 TEDC2 TICRR TK1 TOP2A TP73 TPX2 TRAIP TRIP13 TROAP TTF2 TTK TYMS UBE2C UBE2T UHRF1 VRK1 WDHD1 WDR62 WDR76 XRCC2 ZNF367 ZNF695 ZNF724 ZWILCH ZWINT

Column: CAS-116-3066-s009.xlsx-Mast_UTDA_genes-OV
Genes (208): ANLN APOBEC3B ARHGAP11A ARHGAP11B ASF1B ASPM AURKA AURKB BATF BIRC5 BLM BRCA2 BRIP1 BUB1 BUB1B C4orf46 C5orf34 CAPG CCDC34 CCNA2 CCNB1 CCNB2 CCNE1 CCNE2 CCNF CDC20 CDC25A CDC25C CDC45 CDC6 CDCA2 CDCA3 CDCA4 CDCA5 CDCA7 CDCA8 CDK1 CDKN3 CDT1 CENPA CENPE CENPF CENPH CENPI CENPK CENPL CENPM CENPU CENPW CEP55 CHAF1B CHEK1 CIP2A CKAP2 CKAP2L CKS2 CLSPN DDIAS DEPDC1 DEPDC1B DIAPH3 DLGAP5 DTL E2F1 E2F2 E2F7 E2F8 ECT2 EME1 ERCC6L ESCO2 ESPL1 EXO1 EZH2 FAM111B FANCA FANCI FEN1 FOXM1 GINS1 GINS2 GINS4 GPR19 GTSE1 H2AX H3C8 HASPIN HJURP HMMR HROB IL5RA INCENP IQGAP3 ITGAX ITGB4 KIF11 KIF14 KIF15 KIF18A KIF18B KIF20A KIF20B KIF23 KIF24 KIF2C KIF4A KIFC1 KNL1 KNSTRN KREMEN2 LMNB1 MAD2L1 MCM10 MCM2 MCM4 MELK MESP2 MIS18A MKI67 MND1 MTFR2 MYBL2 NCAPD3 NCAPG NCAPG2 NCAPH NDC80 NEIL3 NEK2 NUF2 NUSAP1 OIP5 ORC1 ORC6 PAQR4 PARPBP PBK PCLAF PCNA PIF1 PIMREG PKMYT1 PLK1 PLK4 POC1A POLE2 POLQ PRC1 PRR11 PSRC1 PTPN7 PTTG1 RACGAP1 RAD51 RAD51AP1 RAD54L RDM1 RECQL4 RFC3 RHNO1 RHOH RIBC2 RMI2 RRM2 RUMY1 RUMY2 RUMY3 RUMY4 SAPCD2 SGO1 SGO2 SHCBP1 SKA1 SKA3 SMC1B SMC2 SMC4 SPAG5 SPC24 SPC25 STIL SUV39H1 TACC3 TCF19 TEDC2 TFDP1 TICRR TK1 TLCD3B TOP2A TP73 TPX2 TRAIP TRIP13 TROAP TTK TYMS UBE2C UBE2T UHRF1 VRK1 WDHD1 WDR62 XRCC2 ZNF367 ZNF695 ZNF724 ZWINT

Column: CAS-116-3066-s009.xlsx-Mast_UTDA_genes-UCEC
Genes (207): ANLN APOBEC3B ARHGAP11A ARHGAP11B ASF1B ASPM ATAD2 AURKA AURKB BATF BIRC5 BLM BRCA2 BRIP1 BUB1 BUB1B CAPG CCDC150 CCDC34 CCNA2 CCNB1 CCNB2 CCNE1 CCNE2 CCNF CDC20 CDC25A CDC25C CDC45 CDC6 CDCA2 CDCA3 CDCA4 CDCA5 CDCA7 CDCA8 CDK1 CDKN3 CDT1 CENPA CENPE CENPF CENPH CENPI CENPK CENPL CENPM CENPU CENPW CEP55 CHAF1A CHEK1 CHEK2 CIP2A CKAP2 CKAP2L CKS2 CLSPN DDIAS DEPDC1 DEPDC1B DIAPH3 DLGAP5 DTL E2F1 E2F2 E2F7 E2F8 ECT2 EME1 ERCC6L ESCO2 ESPL1 EXO1 EZH2 FAM111B FANCA FANCB FANCD2 FANCI FEN1 FOXM1 GINS1 GINS2 GINS4 GMNN GPR19 GTSE1 H2AX H3C8 HASPIN HELLS HJURP HMMR HROB IL5RA IQGAP3 KIF11 KIF14 KIF15 KIF18A KIF18B KIF20A KIF20B KIF23 KIF24 KIF2C KIF4A KIFC1 KNL1 KNSTRN KREMEN2 LMNB1 MAD2L1 MCM10 MCM2 MCM4 MELK MESP2 MIS18A MKI67 MND1 MTFR2 MYBL2 NCAPG NCAPG2 NCAPH NDC80 NEIL3 NEK2 NUF2 NUSAP1 OIP5 ORC1 ORC6 PAQR4 PARPBP PBK PCLAF PCNA PIF1 PIMREG PKMYT1 PLK1 PLK4 POC1A POLE2 POLQ PRC1 PRR11 PSRC1 PTPN7 PTTG1 RACGAP1 RAD51 RAD51AP1 RAD54L RDM1 RECQL4 RHNO1 RIBC2 RMI2 RRM2 RUMY1 RUMY2 RUMY3 RUMY4 SAPCD2 SGO1 SGO2 SHCBP1 SKA1 SKA3 SMC1B SMC2 SMC4 SPAG5 SPC24 SPC25 STIL STMN1 TACC3 TDP1 TEDC2 TICRR TK1 TLCD3B TOP2A TP73 TPX2 TRAIP TRIP13 TROAP TTK TYMS UBE2C UBE2T UHRF1 VRK1 WDHD1 WDR62 XRCC2 ZNF367 ZNF695 ZNF724 ZWILCH ZWINT

Column: CAS-116-3066-s009.xlsx-Mast_UTDA_genes-READ
Genes (206): ANLN APOBEC3B ARHGAP11A ASF1B ASPM ATAD2 AURKA AURKB BATF BIRC5 BLM BRCA2 BRIP1 BUB1 BUB1B C5orf34 CAPG CCDC34 CCNA2 CCNB1 CCNB2 CCNE1 CCNE2 CCNF CDC20 CDC25A CDC25C CDC45 CDC6 CDCA2 CDCA3 CDCA4 CDCA5 CDCA7 CDCA8 CDK1 CDKN3 CDT1 CENPA CENPE CENPF CENPH CENPI CENPK CENPL CENPM CENPU CENPW CEP55 CHAF1A CHAF1B CHEK1 CHEK2 CIP2A CKAP2 CKAP2L CKS2 CLSPN DDIAS DEPDC1 DEPDC1B DIAPH3 DLGAP5 DTL E2F1 E2F7 E2F8 ECT2 EME1 ERCC6L ESCO2 ESPL1 EXO1 EZH2 FAM111B FANCA FANCB FANCD2 FANCI FEN1 FOXM1 GINS1 GINS2 GINS4 GPR19 GTSE1 H2AX H3C8 HASPIN HELLS HJURP HMMR HROB INCENP IQGAP3 KIF11 KIF14 KIF15 KIF18A KIF18B KIF20A KIF20B KIF23 KIF24 KIF2C KIF4A KIFC1 KNL1 KNSTRN KREMEN2 LMNB1 MAD2L1 MCM10 MCM2 MCM3 MCM4 MCM6 MCM7 MELK MIS18A MKI67 MND1 MTFR2 MYBL2 NCAPD3 NCAPG NCAPG2 NCAPH NDC80 NEIL3 NEK2 NUF2 NUSAP1 OIP5 ORC1 ORC6 PAQR4 PARPBP PBK PCLAF PCNA PIMREG PKMYT1 PLK1 PLK4 POC1A POLE2 POLQ PRC1 PRR11 PTTG1 RACGAP1 RAD51 RAD51AP1 RAD54L RDM1 RECQL4 RFC3 RFWD3 RHNO1 RIBC2 RMI2 RRM2 RUMY1 RUMY2 RUMY3 RUMY4 SAPCD2 SGO1 SGO2 SHCBP1 SKA1 SKA3 SMC1B SMC2 SPAG5 SPC24 SPC25 STIL STMN1 SUV39H1 TACC3 TEDC2 TFDP1 TICRR TK1 TOP2A TP73 TPX2 TRAIP TRIP13 TROAP TTK TYMS UBE2C UBE2T UHRF1 VRK1 WDHD1 WDR62 XRCC2 ZNF367 ZNF695 ZNF724 ZWILCH ZWINT

Column: CAS-116-3066-s009.xlsx-Mast_UTDA_genes-COAD
Genes (199): ANLN ARHGAP11A ASF1B ASPM ATAD2 AURKA AURKB BATF BIRC5 BLM BRCA2 BRIP1 BUB1 BUB1B CAPG CCDC34 CCNA2 CCNB1 CCNB2 CCNE1 CCNE2 CCNF CDC20 CDC25A CDC25C CDC45 CDC6 CDCA2 CDCA3 CDCA4 CDCA5 CDCA7 CDCA8 CDK1 CDKN3 CDT1 CENPA CENPE CENPF CENPH CENPI CENPK CENPM CENPU CENPW CEP55 CHAF1A CHAF1B CHEK1 CHEK2 CIP2A CKAP2 CKAP2L CKS2 CLSPN DDIAS DEPDC1 DEPDC1B DIAPH3 DLGAP5 DTL E2F1 E2F7 E2F8 ECT2 EME1 ERCC6L ESCO2 ESPL1 EXO1 EZH2 FAM111B FANCA FANCB FANCD2 FANCI FEN1 FOXM1 GINS1 GINS2 GINS4 GPR19 GTSE1 H2AX H3C8 HASPIN HELLS HJURP HMMR HROB INCENP IQGAP3 KIF11 KIF14 KIF15 KIF18A KIF18B KIF20A KIF20B KIF23 KIF24 KIF2C KIF4A KIFC1 KNL1 KNSTRN KREMEN2 LMNB1 MAD2L1 MCM10 MCM2 MCM3 MCM4 MCM6 MELK MIS18A MKI67 MND1 MTFR2 MYBL2 NCAPD3 NCAPG NCAPG2 NCAPH NDC80 NEIL3 NEK2 NUF2 NUSAP1 OIP5 ORC1 ORC6 PAQR4 PARPBP PBK PCLAF PCNA PIMREG PKMYT1 PLK1 PLK4 POC1A POLE2 POLQ PRC1 PRR11 PTTG1 RACGAP1 RAD51 RAD51AP1 RAD54L RDM1 RECQL4 RFC3 RFWD3 RIBC2 RMI2 RRM2 RUMY1 RUMY2 RUMY3 RUMY4 SAPCD2 SGO1 SGO2 SHCBP1 SKA1 SKA3 SMC1B SMC2 SPAG5 SPC24 SPC25 STIL STMN1 TACC3 TEDC2 TICRR TK1 TOP2A TP73 TPX2 TRAIP TRIP13 TROAP TTK TYMS UBE2C UBE2T UHRF1 VRK1 WDHD1 WDR62 XRCC2 ZNF367 ZNF695 ZNF724 ZWILCH ZWINT

Column: CAS-116-3066-s009.xlsx-Mast_UTDA_genes-THYM
Genes (194): ANLN ARHGAP11A ARHGAP11B ASF1B ASPM ATAD2 ATAD5 AURKA AURKB BIRC5 BRIP1 BUB1 BUB1B C4orf46 C5orf34 CCDC15 CCDC150 CCDC34 CCNA2 CCNB1 CCNB2 CCNE1 CCNE2 CCNF CDC20 CDC25A CDC25C CDC45 CDC6 CDCA2 CDCA3 CDCA4 CDCA5 CDCA7 CDCA8 CDK1 CDKN3 CDT1 CENPA CENPE CENPF CENPH CENPI CENPK CENPL CENPM CENPU CENPW CEP55 CHAF1A CHAF1B CHEK1 CHEK2 CIP2A CKAP2 CKAP2L CKS2 DEPDC1 DEPDC1B DIAPH3 DLGAP5 DNAJC9 DTL E2F7 E2F8 ECT2 EME1 ERCC6L ESCO2 ESPL1 EXO1 EZH2 FAM111B FANCI FEN1 FOXM1 GINS1 GINS2 GMNN GTSE1 H2AX HASPIN HELLS HJURP HMMR ITGB4 KIF11 KIF14 KIF15 KIF18A KIF18B KIF20A KIF20B KIF23 KIF24 KIF2C KIF4A KIFC1 KNL1 KREMEN2 MAD2L1 MCM10 MCM2 MCM3 MCM4 MCM7 MELK MESP2 MIS18A MKI67 MND1 MYBL2 NCAPG NCAPG2 NCAPH NDC80 NEIL3 NEK2 NUF2 NUSAP1 OIP5 ORC6 PARPBP PASK PBK PCLAF PCNA PIMREG PKMYT1 PLK1 PLK4 POC1A POLE2 POLQ PRC1 PSMC3IP PTTG1 RAD51 RAD51AP1 RAD54L RDM1 RECQL4 RFC3 RFC4 RHNO1 RIBC2 RMI2 RNASEH2B RRM1 RRM2 RUMY1 RUMY2 RUMY3 RUMY4 SGO1 SGO2 SHCBP1 SKA1 SKA3 SMC1B SMC2 SMC4 SPAG5 SPC24 SPC25 SPDL1 STIL STMN1 TCF19 TEDC2 TICRR TK1 TLCD3B TOP2A TP73 TPX2 TRAIP TRIP13 TROAP TTK TYMS UBE2C UBE2T UHRF1 VRK1 WDHD1 WDR62 WDR76 XRCC2 ZNF367 ZNF695 ZNF724 ZWILCH ZWINT

Column: CAS-116-3066-s009.xlsx-Mast_UTDA_genes-BRCA
Genes (182): ANLN APOBEC3B ARHGAP11A ARHGAP11B ASF1B ASPM ATAD2 AURKA AURKB BIRC5 BLM BRCA2 BRIP1 BUB1 BUB1B CCNA2 CCNB1 CCNB2 CCNE1 CCNE2 CCNF CDC20 CDC25A CDC25C CDC45 CDC6 CDCA2 CDCA3 CDCA5 CDCA8 CDK1 CDKN3 CDT1 CENPA CENPE CENPF CENPI CENPK CENPL CENPM CENPU CENPW CEP55 CHAF1B CHEK1 CIP2A CKAP2 CKAP2L CKS2 CLSPN DDIAS DEPDC1 DEPDC1B DIAPH3 DLGAP5 DTL E2F1 E2F2 E2F7 E2F8 ECT2 EME1 ERCC6L ESCO2 ESPL1 EXO1 EZH2 FAM111B FANCA FANCI FEN1 FOXM1 GINS1 GINS2 GINS4 GPR19 GTSE1 H2AX H3C8 HASPIN HELLS HJURP HMMR IQGAP3 KIF11 KIF14 KIF15 KIF18A KIF18B KIF20A KIF23 KIF24 KIF2C KIF4A KIFC1 KNL1 KREMEN2 LMNB1 MAD2L1 MCM10 MCM2 MCM4 MELK MESP2 MKI67 MND1 MTFR2 MYBL2 NCAPG NCAPH NDC80 NEIL3 NEK2 NUF2 NUSAP1 OIP5 ORC1 ORC6 PAQR4 PARPBP PBK PCLAF PCNA PIF1 PIMREG PKMYT1 PLK1 PLK4 POC1A POLE2 POLQ PRC1 PRR11 PSRC1 PTTG1 RACGAP1 RAD51 RAD51AP1 RAD54L RDM1 RECQL4 RHOH RIBC2 RMI2 RRM2 RUMY1 RUMY2 RUMY3 RUMY4 SAPCD2 SGO1 SGO2 SHCBP1 SKA1 SKA3 SMC1B SMC4 SPAG5 SPC24 SPC25 STIL STMN1 TACC3 TEDC2 TICRR TK1 TLCD3B TOP2A TPX2 TRIP13 TROAP TTK TYMS UBE2C UBE2T UHRF1 WDHD1 WDR62 XRCC2 ZNF367 ZNF695 ZWINT
